Gene lists read by software from the paper's tables and supplementary files (Rummagene). Names were converted to human gene symbols, whatever the organism studied; row order is not kept.

Genes (5): MMP3, MMP7, MMP8, MMP9, TIMP1
Column: CLT2-11-e12059-s001.docx-0-Table_S1_Primers_used_for_quantitative_RT-PCR_analysis
Caption: Supporting Information S1  Click here for additional data file

Paper: PMC8420995
